Paper: PMC9894220 (part 5 of 8)
Gene lists read by software from the paper's tables and supplementary files (Rummagene). Names were converted to human gene symbols, whatever the organism studied; row order is not kept.

Column: pnas.2208900119.sd01.xlsx-2-Unnamed_2
Caption: Dataset S01 (XLSX)  Click here for additional data file
Genes (1984): CTNNB1, ATP9B, CLIC4, HAT1, PTOV1, RTTN, NAA11, GTF2H2, RAI1, NOC2L, MIDN, NCKAP1L, TIMM50, NDC80, TPD52, DDX6, HMGB1, THOC5, ENTPD6, CTNNAL1, MGAT1, SMC4, NFKBIB, MTCL2, CDC42BPB, RHOT2, INTS3, KLC1, RB1, CELA3B, NDUFA2, S100B, CAPRIN1, SPC25, YTHDF2, ZSWIM7, AKIP1, PAK4, HSPE1, MRPL17, MATR3, STMN1, SLC25A25, PRAMEF18, EIF5, CDK20, FRYL, SNRNP200, WASHC5, ASCC2, CDCA2, COMMD7, VPS33B, PCGF6, TWF1, PSMB4, HIBCH, USP5, PRKAR2A, ANXA6, GPR143, TRRAP, UBXN8, TTLL4, RPS6KC1, ANP32E, SUZ12, ZBTB24, WDR91, ANKHD1, ABLIM3, PCMTD1, MVB12A, COL18A1, EMG1, TMED3, JAK1, OSBPL2, TMEM41B, GPAT3, GCN1, PFKM, SLFN5, BCHE, POLK, RPUSD1, H2BC18, BYSL, ARFIP2, FKBP7, MAST2, STAT6, SMARCA4, DUSP23, BABAM2, CEPT1, MFN1, MYO1D, TNPO1, CAP1, KAT6A, IPO13, TAF10, MT-CO1, TBCB, UTP14A, ALYREF, IFI6, HSF2, PI4KB, SCOC, RNASEH2A, BMS1, DOK6, UBXN4, NOP9, LCLAT1, GNAI3, AMFR, HNRNPDL, DNAJC15, FAM110A, OGT, EFEMP2, NIBAN2, PLEKHA2, ZNF552, AIFM2, SEL1L, NIT2, PGA4, SLC25A38, SUGP2, TMEM147, H1-3, WFS1, XDH, PMEL, CBLB, IFT57, YEATS2, QDPR, PEPD, TRIM11, CTSK, PAXBP1, CD36, SWAP70, PCMT1, GATAD2A, NUP98, JUP, RPL13, G3BP2, RBL1, HSPA8, LGALS3, NADK2, LUC7L3, HMCES, ZFR, CRACD, GABARAPL2, HIGD2A, CDH19, DPYSL4, PFKP, ERF, TNC, ACTL6A, SLC25A44, BLOC1S1, RSRC1, MAFG, SETD7, LGALS3BP, ATP6V0A1, CPNE8, RPS5, ABCD1, PYCR2, NCOA7, PFDN6, CHUK, NISCH, BPHL, BICD1, PKM, ADGRE2, EDC4, TGFBR2, KLHDC2, NSD3, VIM, CEP78, MRPL44, RPS8, TRMT6, PCNA, KLF5, FUNDC1, NIPAL3, CLTA, FAM174C, ARL5A, DYNLL1, CABLES1, QPRT, SNX11, KIDINS220, TNFRSF14, VPS11, SLC10A6, ASAH1, TALDO1, SRP54, DDX17, STX18, DHX36, SEPTIN5, ANXA7, GTF2I, PASK, RPL34, CDKN1B, POLR3B, ORC3, RPA1, APP, MTA2, SLC25A26, PHLPP1, COPS3, STIP1, EIF4E2, IL16, VAMP8, RPS10, FNBP4, HLTF, METTL14, PHGDH, GOSR2, NOLC1, CHD3, COX7A2, SHMT2, FRMD5, PARP4, CYB561A3, NDN, ZNF687, MSC, CYP27A1, BLTP2, MCFD2, INPP5F, CYP7B1, SLC25A3, DMAC2, XRCC1, SUPT6H, RBM6, DOCK9, NRP2, RPL18, PICALM, EIF2B1, ABCD3, ZMPSTE24, COPG1, WDR74, ZNF326, NDUFB3, LRRC61, PLK4, SNX18, LDHA, ARF3, FBL, HMGCS1, MT-CYB, UBE2J2, CLK4, NOSIP, EPG5, DENND4C, CYP51A1, ITPR2, MAGED1, ESYT2, TANGO2, COPB1, IARS2, EXOSC4, AOPEP, EIF2B5, MICU2, MYO10, MPP1, EP300, ZNHIT1, DTX3L, MDH2, SLC25A11, VMP1, TSG101, ZC3HAV1, FAM120A, PGK2, MED16, MTHFD1, SLX4, WASHC1, RPS29, DYNC1H1, ZSWIM8, STT3A, AARS1, RUBCN, DTYMK, EEF1D, NSMCE1, UFD1, LIMK2, FN1, SERBP1, NDST1, AP5Z1, GRIK2, CAPN2, ABI1, RNF10, TWF2, COPS8, CNRIP1, TRUB1, ILKAP, HDAC11, POLD1, OGFOD3, IPO4, PINK1, CSE1L, GSDMA, TRAPPC9, C11orf98, BLZF1, MDN1, EPS8, QARS1, ATAD2, SNX8, CCDC138, DNHD1, NOP58, TTC3, GNB3, ZFYVE16, VMA22, TMEM126B, ANXA1, SHISA7, TCTN3, HNRNPA0, PHF3, PPA1, SARAF, ABHD2, DNMT3A, DUSP16, PSMC2, ARID1A, GNPNAT1, TULP3, RPS3, GTF3C1, RHOC, FOXO1, SYNRG, NEMF, PEBP1, ADGRG2, PI4KA, EHD2, EIF3H, PIGQ, DENND5B, RASA3, UTP4, HSPA5, CENPT, SC5D, STAM, MTREX, KTI12, NUSAP1, VDAC2, ENO1, MTERF4, TSC22D1, EXOSC10, BBX, PPIA, NAPB, CHSY3, MYL6, NFS1, RREB1, PLEKHG4, NCOA4, EIF2AK1, NDUFA1, EXOC2, BCAP31, STAT5B, ABL1, HNRNPD, SCFD1, ATP6V0D2, RPL27, PHTF2, CAST, HYCC1, TPP1, IARS1, ATP1A1, MPV17, RAB8A, FUBP3, TDRD3, PRKDC, PJA2, CREB1, ST3GAL4, PRR14L, MCM6, EIF4ENIF1, MTIF2, CTNNA1, CCT4, RTF1, DDX46, JAK2, DCTN5, TTK, USP4, DSN1, WDR44, RPS11, ST3GAL5, CABIN1, XPO1, DCT, NUP214, MBP, SUPT5H, CCDC171, TBC1D22A, USP7, GPATCH2L, PSMD6, FEN1, PUM1, MAX, HES1, FASTKD4, TKT, MLPH, CEP170B, ARL17A, DPH1, PSMA2, PRRC2C, PPM1K, NONO, RP1L1, ORC4, MYO1B, EEF1A1, EIF5AL1, LRBA, RBM12, SUMO1, CDKN2B, YIPF2, CUEDC2, VPS35, MBTPS2, HRNR, CLPTM1, UBA1, SRP68, DNAJB12, CDV3, SELENOF, ZBTB33, SLC38A12, ST7, AKAP9, WDR46, BAG6, TMTC1, TLE3, WDTC1, HAP1, RNF6, ZC3H7B, MCM3, GANC, COMT, ANKFY1, PNPLA3, XPO6, PRKAG1, ANK2, POMP, CTSZ, PPM1G, CDK2, SLC46A1, WASHC4, IFI16, SLC25A16, SNX30, EMP1, TPD52L2, MSH3, MARF1, POLR2L, ITGA4, FXR1, AKAP13, BCL9, OAS1, ZNF746, DYNC1LI2, ERI1, CDK11A, INO80C, IKBKE, CARHSP1, MT-ND5, ANXA5, POLDIP3, POFUT1, NHSL1, ATXN2L, SDC3, POLB, PDE4DIP, NCBP1, SYNE2, CAPN7, HEATR3, CUL7, NR2F1, CCT6A, SLC75A1, KPNA1, VWA5A, ZFP36L1, COPB2, PDS5B, MRPS34, RPS19, SEM1, HNRNPF, ATP6V1E1, P3H2, RTRAF, MAFK, ATM, SMC3, LIMS1, WDR48, RNF123, NOL6, RINT1, GALE, VPS50, NDUFA10, EIF3L, SUN2, BZW1, ELK1, SOS2, ADSL, H4C1, IGBP1, IRAK1, SLC7A8, IPO9, POLR3G, RPL7A, ADCK5, NOL10, PPIL2, MAP3K2, DUSP1, KPNB1, DOCK7, ITPR3, KIF18B, SLC35B3, ZRANB3, AK2, ESRRA, CNTNAP3B, ALDH1A3, PCDH8, METTL4, GOLGB1, AKT2, TOP2B, MARCKS, TRIM33, PFDN4, DERPC, YPEL5, NDUFA13, CCDC127, TMEM9B, UGDH, HERC1, MAPDA, ESYT1, SHCBP1, ZNF697, CFAP20, GARS1, ACAD9, FAM50A, MCM5, TIGD6, PSMD14, SCAF8, SPEN, IER3IP1, BIRC6, ZNF322, DNMBP, MUS81, HNRNPC, ECT2, ACOX1, OTUD5, FPGS, RPS14, NDEL1, VPS52, FANCC, COLGALT1, HSP90AA1, CELF1, HNRNPH3, FEM1C, EIF4B, HDAC1, ZNF574, MUL1, SORCS2, UHMK1, TBC1D16, FANCD2, SLC25A29, SHC1, SLC20A1, SUPT7L, PLEC, PSMB2, RPS21, OAZ1, STEEP1, EEF2, TOP3B, SSU72, API5, LRCH3, UQCRQ, EMC1, STAU2, MED14, KHSRP, TSR1, MYOF, DYNC1I1, GBF1, FBXO21, PARVB, ACTB, MAP4K4, FKBP15, SASH1, CAPZB, NCLN, TMED10, TTYH3, LONP2, RNGTT, KIF11, SMARCAL1, CAPG, POLRMT, IPO5, CPPED1, NCOR2, ZBTB7B, STXBP1, GHITM, FOXJ3, CTNND1, ATRX, DDX55, ATP6V0C, TAOK1, MED19, ILK, VCPIP1, NDUFS7, YTHDF3, RPLP2, ACIN1, PLSCR3, NOC3L, EPRS1, PRAME, NCDN, MYH11, SEC23B, NDUFA3, GAPDH, ITGB1, SRC, ARPC2, INTS1, UTRN, TPX2, PIKFYVE, UBE2M, THRAP3, FBXO32, GSS, CIZ1, RPN1, DNAH11, PCYT2, PSMC4, CHAF1B, TAF1A, ATP6V0B, ZBTB25, ETF1, ORAI3, DRC4, ACTR10, TTI1, UBXN11, CHD8, INTS5, CDR2, DNPEP, OXSR1, STXBP2, CNPY4, DTWD2, DARS1, PTAR1, PFKL, PPP4R2, AKAP12, CCT3, PEAK1, UPF1, CSPG4, ANKRD44, RBM3, PLEKHH1, ZMYND8, ARFGEF2, KARS1, MSH6, OSTM1, NAA50, ITPKB, ARID5B, TARS1, PPP2R1A, LPGAT1, CCT7, NUCLEOLIN, SERPINF1, CUL9, IRF2BP1, ZNF638, CMTR1, SNU13, PRELID2, TLN1, TIMM23, PIK3C2A, DPP8, CD81, SEC61B, PDS5A, MAP3K7, CRNKL1, MRPL41, MCM4, AP3M2, TRAPPC2L, SOCS5, ARMC9, RNF213, SMIM30, FAT1, NT5DC1, NDUFB7, TRAK1, RBM26, SAMM50, RPUSD3, CHURC1, SNTB1, MOB1A, YIPF5, ITPK1, KICS2, DYNC2I2, FBXW11, XYLB, SLC45A2, RCN3, MYBBP1A, TCAF1, PSME1, PTTG1, RBM4B, IRS2, PES1, SIGMAR1, PIK3R3, RNMT, USO1, RAB22A, ARL6IP4, TRIM75, TNPO3, DCAF10, CCT8, CPSF1, LAMB2, PFN1, POLR2J, CNTNAP2, ACTG1, RAP2B, PRC1, SLC25A12, RASSF8, RPL7, AIFM1, DHX38, PBRM1, AKAP1, CLCN7, ZNF777, PER1, SRRM2, BPIFB2, KHDC4, SYVN1, MRPL51, MLANA, CPSF3, GSPT1, NDE1, RMC1, ZNF226, STAMBP, PCGF1, CXXC5, PYGL, PPM1F, PARP3, CMTM4, CD63, USP11, IK, PRMT1, ST13, ALKBH2, NARF, TAOK2, TRPC4AP, ATP6AP1, TNKS, ALB, SLC7A5, TOB2, MRFAP1, RBMX, TUBB, GPAA1, SLC25A1, TRAPPC5, DDRGK1, MYCBP2, PSAT1, PSME3, LRRC41, SRGAP2C, POLR2B, MAP2K7, TGFBRAP1, DHRS1, NMRAL1, RBM19, KDM5B, RPS7, TRPV2, TMEM43, TPGS1, GSTA4, HEBP1, OXCT1, SP100, MED6, HADHA, ARPC5L, FLNB, PSIP1, TIMELESS, HNRNPA2B1, DBI, PHIP, BAZ2A, MEN1, POLR1D, HGS, SAMD9L, LDLR, SON, CIBAR1, LIX1L, FERRY3, URB1, RBM39, PDCL, EPS15, ATRN, ASPM, GSN, VPS39, INTS8, CENPF, SYMPK, MSH2, APOO, PPFIA1, FZD1, UBA52, SSR2, GNE, MORF4L2, KLHL7, NT5DC3, APC, PKP4, TOB1, DNTTIP2, DMXL2, GATD1, MYC, SMPD4, ULK1, CDC5L, RPS17, MELTF, ZFAT, PARP1, ARFGEF1, EIF2AK2, TBC1D9B, GUSB, SRSF8, LSM3, PIK3R4, GBE1, NT5C3A, MIMS2, MED20, SEPTIN2, CHST14, ANAPC1, SLC4A1AP, NIN, C20orf96, SEC61A1, AHNAK, FAM3C, ETV4, ELOB, MXI1, HIBADH, PKD1, RAB5IF, NT5C3B, PLEKHA5, PLIN3, DIP2A, HNRNPU, EXOC4, AAAS, GPNMB, CSTF2, TYR, EXOC7, CPSF2, TXN, PLBD2, PCDHGB5, DYNC2H1, HNRNPA3, SDHB, MRPL18, CUL4B, FCHO2, PPFIBP1, SIL1, HDDC3, ILF2, SLC7A10, PAFAH1B1, PARVA, TRA2A, BABAM1, UTP20, EXOSC8, TBL1XR1, GFPT2, POP7, TPM4, OCA2, ENTPD4, TPPP, NKAPL, ARHGEF40, AMMECR1L, CKAP2, ZEB2, ACLY, PNKP, PLCB4, CAT, MIMS1, TXLNA, TOP2A, VPS37A, POLR3A, MB21D2, NCOA3, NDUFB9, DDB1, PNKD, CBX6, APTX, LSS, DCBLD2, PDCD6IP, SYNCRIP, EIF1, BUD23, POLR2A, TIGD1, SARS1, MAD2L1BP, ALDH1A1, ALKBH7, RPN2, NCAPD2, HDAC10, ATP5PB, PEX10, CLUH, ATP2A2, NTMT1, CLP1, MTHFD2, ASCC1, FANCA, RANGAP1, PSMD3, SSH2, SNAI2, RSU1, FYCO1, EIF3D, SRP14, ALKBH5, ZHX3, UBR4, TARBP1, PRRC1, UBA6, SELENOH, ANKRD36C, PI15, SCAF4, PRKRA, CLASP1, UFC1, SLC17A9, GREB1, NOP14, DNAJC18, ARAP1, ZBTB40, MKNK2, DDX21, ASAP1, KLHL27, POLR1A, H3-3A, RAP1B, RDX, ATP6V1H, ALDOA, CTSA, CSTF2T, TRPM7, VPS53, TRPM2, NAXE, EFTUD2, DDX3X, GUF1, ZNF143, DDX1, WDR7, BTBD19, HMG20B, CGGBP1, PAIP1, DEK, REXO2, CMC2, TFRC, PHB1, HSD17B4, ITGAV, PRKAR1A, UQCR10, STAU1, SCML4, PDCD4, KIF22, MAGEA12, ARHGAP11A, EPAS1, GPD2, SLC39A6, FDPS, PRXL2A, SYT14, CLPP, CYB5D2, ABHD13, PET117, PPP6R3, ADAM10, CREB3, GALM, PRPF19, CEP131, SUPT16H, MYF6, SPTLC2, TULP4, RTF2, ZNF114, HLA-F, GDI2, TAX1BP3, WDR18, TIMMDC1, ODC1, OCIAD1, EIF4A3, TRIM2, MRPL43, AK3, SRPX, PLIN2, MAP9, MAGT1, SLC27A3, NDUFS1, PAICS, CBX5, CFAP298, TTF2, CUL1, RBM10, EXT2, SSR4, ANKS1A, RPS19BP1, PHYH, PPP2CB, NPEPPS, EIF2S3, AKIRIN1, RIOK2, NAGK, SUGT1, PLOD2, TFIP11, BAMBI, DHX15, SETD3, CFAP97, BSG, TRAK2, CNDP2, LIG1, ASTN2, STIL, WASL, KIF16B, NCAPD3, EXOC6, SREBF1, SEC16A, TIMCC, ROCK2, TOE1, RPL4, UQCC5, LZTS1, YWHAQ, SYF2, NUP88, ABCA5, C5orf15, DHCR24, MLF1, RPS23, CLN3, VPS18, ATOX1, RNF5, SORT1, RPL28, CHEK1, HINT3, BORCS8, ANAPC5, NHEJ1, PRPF8, ALKBH3, DOCK1, ZNF106, RAPGEF2, PFDN1, PALM2AKAP2, NFE2L2, SOX10, PDXDC1, ADNP, TFAP4, ABCC5, BTF3L4, ACSL4, APOBEC3B, RPL3, FBXL5, POLR3D, DKC1, NBEAL1, STRN, PBX2, NUP160, CLASP2, DDOST, HIPK1, STARD5, ECHDC1, PPP2R5D, XRCC5, DSG2, USF1, CAB39, COG5, GCC1, NBN, FAR1, RBM23, FAM161A, LRP8, ZIC1, STK31, TMEM98, TIMM29, BZW2, RPS18, TSR3, SGK1, HK2, MOXD1, GNAS, DDX56, SUMO2, PRUNE2, KDM1B, TNK1, CRYBG3, TOM1L1, HLA-B, MTCH2, G2E3, BACC1, IFT27, RTKN, YIF1A, PHRF1, FLYWCH1, GGCX, CDK12, SPHK2, NEK8, HSF1, MARCHF7, RNF145, HIP1R, BTN2A2, ABHD6, ATG3, NUP153, TCF20, VLDLR, CEP15, NUDCD2, BRD2, AP1S1, DNAJC1, TIMM13, UBE2T, ATR, AHCY, NLRC5, CELSR2, RPP38, TRAF7, ABCC4, EMC10, SCIN, SF3B6, SELENOT, PSMD2, FNDC3B, TRAPPC8, PSMA1, SNPH, SF3A1, MAP4, PCM1, INTS13, NEK6, COA3, G3BP1, LAMC1, BUB1B, DGUOK, MAGEH1, LSM14B, DDX5, NOMO2, SEPTIN7, NDUFC2, CTBP1, MYH7B, YWHAZ, MTOR, ATP6V1A, PEX26, ANAPC16, PCBP2, SIN3B, CLIP4, NQO2, USH2A, HSPD1, ORC1, SIMC1, ARHGEF18, NSMCE2, SCYL2, PIH1D1, CIRBP, RABGGTB, EXD2, UBE2F, ITPKA, FBXO42, VKORC1, TMED7, ACTN4, OXER1, CCT5, SART1, SYTL2, PSMB3, PUSL1, OPTN, PTBP1, PYGB, RPL15, RGS10, IMP3, PARL, PSMG1, CEBPZOS, ITGA6, HK1, QKI, MPDZ, STXBP3, CCDC141, AGPAT3, VCP, MCOLN1, HTT, CYC1, TMPO, CAVIN1, MICALL1, ERGIC3, NOP56, RMDN1, PIGT, SNRPA, NAP1L1, GPI, FAM120C, ARID4B, LIMA1, THOC2, SRRD, BAG2, CD99L2, RAB7A, NBDY, ITPRIP, NDUFA11, RFC4, RBBP7, SHKBP1, ITGB3, PPP2R1B, POLR1B, PSMA7, ECE1, SCAND1, NUFIP2, SERINC5, MRPS24, HR, P3H4, DOCK10, ZFYVE1, TNN, TBC1D15, IDH3A, IMPDH2, TRAPPC4, SPG11, RAD50, WLS, SEC14L1, RFC2, POLR1G, PFKFB3, UNC45A, MORC3, SMC1A, CDK5RAP3, DDX52, COMMD3, TBX2, BCL2L13, ZNF700, MYO6, KDM1A, MAGED2, CA8, HEATR5A, EP400, APPBP2, EIF4G1, LEMD2, SNX13, RORB, SF3A2, VEPH1, MTMR3, FMN1, PTP4A1, ARFGAP3, NUP62, SMCHD1, SCP2, HSPG2, RRM1, BRD8, SGSM3, TNPO2, LPP, HECTD1, SMARCA5, PIGK, FANCL, RBMS1, KYAT3, TTC19, USP33, SNX1, NAPA, SUGP1, ECD, APBA1, YWHAB, ADI1, CBR4, PRPF6, MEA1, KLHL24, FUBP1, RPRD2, SLC24A5, RAP2A, ADH5, BCLAF1, ATP2B4, FRMD4A, HPS1, CDC73, CHD4, AMDHD2, COX5B, AAK1, TSPAN16, HDLBP, HSP90AB1, EIF5B, HDAC9, FBXW8, HNRNPAB, KRT8, CLPB, BCL2L10, NAP1L4, FASN, GMPS, RPL7L1, NUP205, ARPC4, PABPC1, NUS1, PPP2R3B, VDAC1, COPA, KRT71, SPECC1, ZNF587, SLC25A35, ARHGAP17, EIF4H, SMARCA2, FARSA, PAIP2, KIF6, GRB2, KPNA6, ALDH1B1, REV3L, FDFT1, CYFIP1, VTI1B, COPS6, ATG2B, CTPS1, ATG4B, CAND1, PTK2, DCPH1, CELSR1, MANF, BMI1, GADD45A, PSMA5, HPS3, MORF4L1, COQ9, SEMA3C, TACC3, MALRD1, CUL2, DZIP3, STK4, BRD4, SF1, CLK1, GTF2B, NAV2, HIGD1A, PRELID3B, ANKRD17, STT3B, MYD88, VMA12, ITGB5, SS18L1, ZWINT, TOLLIP, DCAKD, CIT, NAV3, CHPF, PRPS2, WWTR1, RCC1, C8orf33, USP36, PAK2, SNX9, SSB, SERPINB6, RTCB, ZNF592, EFCAB7, PLXNB1, SENP5, YARS1, DDX24, PYCR1, HNRNPA1L2, SLC35A3, AGAP3, SVIL, NDUFS5, FANCI, CTSD, JMJD6, MTFP1, URM1, ZFAND5, CRYZ, TMEM87B, SLC25A13, ALMS1, DPAGT1, EFHD2, NMD3, FAM76A, MITD1, CAVIN3, CLIP1, KPNA2, COMMD6, STMP1, KIF1B, RRBP1, ALAS1, RABAC1, MGST3, PLK2, FAR2, KIFAP3, DGAT1, RAB38, DENND1A, SRPK2, ATXN10, OAS3, TFPT, PHACTR4, NOP16, NDUFA6, ANKRD10, PEDS1, CSDE1, TTC8, SNX2, SBNO1, DAAM2, ATP8B2, RHOBTB3, FEZ2, CDK1, VAPB, AQR, TNKS2, SOAT1, PPP1R12A, XRCC6, PCIF1, LRP1, NASP, ZC3H7A, POLR1C, SLC25A32, PLRG1, ELP6, TFE3, MEGF10, LPIN1, PC, UBE2C, JUN, FXR2, ATP6V1C1, TSLIG2, WDR1, SNAPIN, COQ4, SACK1D, IMMT, ZNF670, LYST, RANBP2, FOXK1, UBL5, RXRB, MRPS7, PSMB7, TK1, SUCO, NQO1, SSRP1, USP16, PAPSS1, LARS1, XPO4, GNB4, TMEM141, ZC3H11A, TSLIG3A, TCOF1, ZC3H11B, UGCG, SMTN, SNX19, HSD17B11, NRDC, CD109, APOB, PRELID1, MITF, DAB2IP, TRIO, ROPN1B, SCD, NFYC, MAP7D1, NUMA1, ACSL3, TEP1, DCTN1, CYTH3, CRY2, ZNF622, PFDN5, ZFP64, AP1B1, ASRGL1, ATP5IF1, PRDX4, PWP1, H2BC21, KRT7, FLOT1, ZNFX1, CIB1, YAF2, MT-CO2, GTF2E2, CHMP4A, TOPORS, CEP350, EIF3E, ABCB8, NUDC, SEC11A, CUL3, RIPK4, ERBIN, KIAA1671, ACTR8, MPRIP, EIF4G3, PSMD1, CHD1, RPS6KA3, MRPS12, PIK3CB, PSMA4, OGA, TECTA, USP6NL, PTGR3, TP73, MICAL1, TGOLN2, TAF1, BORCS5, PFKFB2, FIGNL1, RPL24, STAT1, DNM2, ATF7, ZSWIM5, SMU1, SRCAP, CD99, FASTKD5, CNOT1, WDR3, HNRNPR, RPL5, PARP14, DNAJA3, MYO5A, GNS, NUP93, AKT1, PLXNC1, MLX, MKI67, FOXO3, RTN4, LACC1, ZC3H18, TRIM28, REST, PCBP1, RAB21, AGPS, FOXRED2, WDR26, DDB2, PIR, TMF1, MCC, EIF3F, TMCO1, MARS2, COPG2, AFDN, KMT2C, PARN, ARPC5, PON2, XAB2, CDC6, ACSS1, HLA-E, CENPE, EID2, CLINT1, TADA1, ORC5, OSER1, OS9, MAGOHB, IGF2R, PREPL, TAF13, PLPP4, OPA1, MAGEC1, SREBF2, HUWE1, RNF169, RBBP5, EEF2KMT, SKIL, LMNA, RAPH1, IGF2BP2, DCTD, HSPA4, RAPGEF1, SKIC2, KCNMA1, HIF1A, DNAJA1, PUS1, MAML1, ABR, PPM1D, PHLDA3, FBXO31, SRRT, MAP3K6, TMEM214, GTF3C2, CLTC, POLH, UBQLN1, TSEN34, HECTD3, EDEM1, EIF4A1, INTS11, TMEM131, RRAGA, KDSR, AAMP, TYRP1, ATP6AP2, SOX4, PSMD8, GANAB, TEX2, UBR5, EPB41L3, VPS33A, MSMO1, CDIN1, SND1, FAM32A, NF1, DCAF13, STARD7, IPO8, ELP1, CFAP36, RPS2, RAC3, ZNF503, SPTBN1, ATP6V0D1, OTUD6B, WARS2, POLD3, CAD, DDX39B, FLNA, MCM8, PLEKHA7, YME1L1, HNRNPLL, LPXN, UBE3C, SEC31A, HEXA, WDHD1, RNF114, AFF4, LBR, MYO1C, PTK7, SRRM1, FBXO11, TADA2A, ATAT1, PPP3R1, VPS13D, TRIP12, DHX58, ZNF627, AHCTF1, SCARB1, HNRNPL, REPIN1, PINX1, MED25, ITCH, KMT2D, COX4I1, SLC25A6, ARMC6
